Paper: PMC7131892 (part 83 of 222)
Gene lists read by software from the paper's tables and supplementary files (Rummagene). Names were converted to human gene symbols, whatever the organism studied; row order is not kept.

Column: NIHMS1554664-supplement-Sup_DataSet_4.xlsx-GO_ASD_FB-Unnamed_123
Genes (31): ABI2, AKT2, ASF1B, CATSPER1, CCR1, DAPK3, DNAJB6, GPR12, GTF2F2, JUN, KIF11, MRPS14, NF1, PLEKHH2, PPM1L, SAV1, SCN5A, SGO1, SLC25A19, SNRPE, SPATA13, SPHK1, SPOCK1, SRPK2, SRSF9, TGFBR1, TMED10, TWIST1, UCHL1, USP53, WNT6

Column: NIHMS1554664-supplement-Sup_DataSet_4.xlsx-GO_ASD_FB-Unnamed_124
Genes (30): ADA, ARHGEF37, ASAP1, AURKC, C5, DDX41, DLX2, DNAJC15, GPR65, GRIN1, HHEX, HOMER1, ITGA2, KIF20B, LRRC55, MAU2, MLST8, MYO1D, NTAN1, PAK1IP1, PEMT, PTPN13, RIC8A, SKP2, SLC1A5, SLC25A23, SYNCRIP, TAF1L, TRAPPC12, XRCC6

Column: NIHMS1554664-supplement-Sup_DataSet_4.xlsx-GO_ASD_FB-Unnamed_125
Genes (31): ARHGAP32, BEST3, BYSL, CDC25A, CENPE, DHX9, DNAAF1, F2RL1, GRIA4, GRIN1, IGF2R, KCNA2, KCNH8, KDM4C, LMOD2, MINDY3, MRPS2, NOD1, NRG1, NRXN1, NTRK3, PGM5, PRKD1, RAB6A, RAD54B, SF3A3, SLC5A5, SNX9, TGFB1, TRIM24, VAX2

Column: NIHMS1554664-supplement-Sup_DataSet_4.xlsx-GO_ASD_FB-Unnamed_126
Genes (31): AKAP5, ANXA1, APBA1, BCR, BLM, CIART, CLTC, CNOT6, DISP1, DUSP7, EEF1A1, EGR2, FARP1, JAM3, KCNG2, KCNQ5, KIF21A, LATS1, PCOLCE, PHF2, RAB3A, S1PR1, SEC24C, SLC25A51, SLC27A1, SNRNP35, SPMAP2, SRSF1, TH, UBC, WLS

Column: NIHMS1554664-supplement-Sup_DataSet_4.xlsx-GO_ASD_FB-Unnamed_127
Genes (31): ABCC12, AGFG2, ARHGDIA, ARHGEF12, ASAP1, CALHM1, CATSPERE, DDX42, DDX54, DNAJC28, DROSHA, GIP, GPR88, MAP6D1, NODAL, NRP2, PPM1M, PPP2R1A, PRPF39, RAB11FIP4, SFRP4, SLC25A16, SLC7A10, SNX14, STX3, SYNPO, TRA2B, UGT1A1, USP12, WASF2, ZFAND5

Column: NIHMS1554664-supplement-Sup_DataSet_4.xlsx-GO_ASD_FB-Unnamed_128
Genes (31): BRIX1, CA3, CAPZA3, CEBPA, CEP131, CEP97, DHX38, DYSF, EXOSC9, GATA3, GREM1, GRIN2A, HAUS8, HELZ, HTR3E, HYDIN, IFT56, INO80C, KALRN, KCNIP1, NCF1, NDUFAF4, NRGN, PKD2, PRKAG2, RNPC3, SLC1A1, SLC34A1, STMN3, SYNPO2, WDR33

Column: NIHMS1554664-supplement-Sup_DataSet_4.xlsx-GO_ASD_FB-Unnamed_129
Genes (30): ARHGEF19, ATP5F1E, BET1L, BMPR1A, CA9, CLDN5, CORO1B, CSTB, ERCC6, FSCN3, GABRG3, HTR3D, KIF2C, LPAR1, NCOA3, NWD1, OTULIN, PDP1, PLCB1, PPIL1, RPS6KC1, SATB2, SKI, SLC6A6, SMAD3, SORCS3, TBC1D13, TOP2A, USP4, ZYX

Column: NIHMS1554664-supplement-Sup_DataSet_4.xlsx-GO_ASD_FB-Unnamed_130
Genes (30): ANO1, APBA1, ARHGAP21, ARHGAP35, ARHGEF15, ATP8B2, CFL1, CHD6, CLCNKA, CNTN2, DAB2IP, EWSR1, FBP1, FGF8, GAK, GHRL, HOXB8, IL12A, KCNJ14, LIME1, PLK4, RAN, RPL24, RTEL1, SIM2, SIRT5, SPTBN4, TGS1, UCHL1, USP42

Column: NIHMS1554664-supplement-Sup_DataSet_4.xlsx-GO_ASD_FB-Unnamed_131
Genes (28): ATP6V1C2, BBS2, BUD13, CCNA1, CHRNB2, GABRD, HOXB5, KALRN, LGALS9, LRP8, MCFD2, MRS2, NOBOX, NT5DC2, OTUD6B, PFDN2, PHACTR4, PRKN, RPS6KB1, RRP9, SCAF8, SELENON, SH3PXD2A, SLC6A11, SLC8A1, SMDT1, SUFU, TLN1

Column: NIHMS1554664-supplement-Sup_DataSet_4.xlsx-GO_ASD_FB-Unnamed_132
Genes (29): ABCG8, ABL2, CXCL10, DBR1, DGKI, FOSB, GABRA5, GALNTL5, GAS1, GOT2, GRIN2A, HOXB3, HOXB6, INPP5D, ITSN1, JUP, LRRCC1, MYL3, P2RX2, PCP4, PDPN, PITRM1, PPIL3, RPS15, SLC25A11, SLC52A1, SYTL2, TAL1, USP16

Column: NIHMS1554664-supplement-Sup_DataSet_4.xlsx-GO_ASD_FB-Unnamed_133
Genes (28): ABCC3, CABLES1, CABP1, CAMK1D, CCK, CLCN1, CXCL11, DMAC2L, ELAVL4, HNRNPD, HOXB1, HSPD1, NKX2-2, NUP62, PFN1, PITPNB, PRUNE1, PSMD4, PTPN9, SCN5A, SDCBP, SERINC3, SH2B2, SPIN1, SPTBN2, TBC1D12, VANGL2, WDR75

Column: NIHMS1554664-supplement-Sup_DataSet_4.xlsx-GO_ASD_FB-Unnamed_134
Genes (28): ABCA12, B9D1, CDCA8, CLN3, FBLIM1, GIT1, GPHRB, HRAS, IQGAP3, KCNB1, LMX1A, LRRC55, MSX2, NANP, NMUR2, NR1D1, NRAS, P2RY12, PSMB4, S100A8, SF3B1, SLC16A6, SLC25A35, TGFBR1, TGFBR2, TRAPPC6B, UNC13C, ZCRB1

Column: NIHMS1554664-supplement-Sup_DataSet_4.xlsx-GO_ASD_FB-Unnamed_135
Genes (28): CATSPER4, CDK4, CHUK, COL1A1, CXCL8, DDX46, GORAB, HAX1, HESX1, KALRN, MAP2K6, MRPS7, PDE4B, PEX13, PPM1D, PPM1E, PSMC2, RABIF, RELN, RPF1, RUNDC3A, SCAF11, SCN5A, SLC38A2, SMARCA4, TESK1, THBS1, VANGL2

Column: NIHMS1554664-supplement-Sup_DataSet_4.xlsx-GO_ASD_FB-Unnamed_136
Genes (28): ACTG2, ALG5, ANKRD53, ANO3, ATP6V1G3, BAIAP2, CHRNB2, CHRNG, DUSP3, ESPL1, GPR183, HRH1, JOSD2, KCNQ3, LAT, LRRTM1, MYOF, NHERF1, PRKD1, PTEN, RGS9, SETX, SLC25A19, SNRPF, SPRY1, STAC3, YWHAH, ZNHIT6

Column: NIHMS1554664-supplement-Sup_DataSet_4.xlsx-GO_ASD_FB-Unnamed_137
Genes (28): ANXA7, ARHGEF38, ATP5F1A, CCL8, CNGA1, CYCS, EN1, EPHA5, FOXP2, GABRA4, GRB2, KCNQ5, LAMP1, LMOD3, NF1, NKX3-2, PITX2, PLA2G6, PLEKHA1, PRPF3, ROBO1, SHANK1, SLC25A23, SLC39A5, SLCO1B1, TBX2, UBXN1, USP37

Column: NIHMS1554664-supplement-Sup_DataSet_4.xlsx-GO_ASD_FB-Unnamed_138
Genes (27): ANXA3, ARHGEF25, CAPZA3, CD55, CLCN3, CLCNKA, DDX4, EBNA1BP2, FAM20A, GMFB, HHIP, HPGDS, HTR2B, LMOD1, MRPS26, MYO6, MYOD1, NEURL1, PDGFD, PPP1CA, RNF2, RYR2, SNCA, SRRM4, TAMALIN, USP24, ZPR1

Column: NIHMS1554664-supplement-Sup_DataSet_4.xlsx-GO_ASD_FB-Unnamed_139
Genes (27): ACVR2A, CDC42EP4, FOXA1, GRIN3A, HTT, MST1R, MYO18A, MYSM1, NPY1R, NSUN4, PLCZ1, PLK2, PRPF19, RCVRN, RNF113B, ROMO1, S1PR1, SESTD1, SHANK2, SHH, SLC2A9, SMARCA5, SSH3, TRPV1, TTYH3, USP44, ZMIZ1

Column: NIHMS1554664-supplement-Sup_DataSet_4.xlsx-GO_ASD_FB-Unnamed_140
Genes (27): AMBRA1, AP2A1, ARC, ASIC3, BRIP1, CHD1, COX6B1, DAPK1, DISC1, FPR2, GABRD, HCLS1, HOXA7, IQGAP2, JUND, LAMTOR3, LRRC8A, MYOZ3, NOS3, NOVA1, OXR1, PDP2, PTBP2, SLC75A1, SYT16, USP1, WNT3

Column: NIHMS1554664-supplement-Sup_DataSet_4.xlsx-GO_ASD_FB-Unnamed_141
Genes (27): ABCA6, DHX38, DNAI1, DSCAM, GABRB1, GBX1, GLRB, MFGE8, MICALL2, MTOR, NEB, NLRP3, PPP1R3B, RAD51C, RASA1, RBPJ, SERPINA1, SHISA7, SLC22A7, SMC2, SOX6, STRN3, TAF4, TBC1D9, TRAP1, UTP25, VDAC1

Column: NIHMS1554664-supplement-Sup_DataSet_4.xlsx-GO_ASD_FB-Unnamed_142
Genes (25): ADORA1, ATP5PF, ATXN7, BICC1, CLCN1, COX7C, CPT1A, CTNNA3, DCTN3, EPHA1, FASTKD2, FXN, GATA5, HNRNPK, IL2, IQGAP1, MAP2K1, MYF6, MYO5A, PPM1E, SCG2, SEPTIN4, SLC22A23, TXNL4B, VDAC1

Column: NIHMS1554664-supplement-Sup_DataSet_4.xlsx-GO_ASD_FB-Unnamed_143
Genes (26): AZU1, CCDC62, CTDSP2, EGR2, FOLR1, GRIK3, HEATR1, IL13, KIF13A, KIF5A, KIRREL1, LRRIQ4, MYF5, MYO1C, NPS, OSBPL1A, PSMD6, RPS6KB1, SLC39A12, SLCO2B1, STOML2, TBC1D19, TSHR, TXNL4A, UQCR11, VPS13A

Column: NIHMS1554664-supplement-Sup_DataSet_4.xlsx-GO_ASD_FB-Unnamed_144
Genes (26): ATXN1L, BSN, CATSPER4, CNOT2, DCTN1, FCF1, FOLR3, GEMIN7, HOXC13, IL16, KCNAB1, LATS1, NDUFA5, NEK1, PRKAR1A, PTPN2, RAPGEF2, RPS3, RYR2, SCN5A, SLC18A2, SLCO5A1, SUPV3L1, TSC1, WDR45B, ZC3H12A

Column: NIHMS1554664-supplement-Sup_DataSet_4.xlsx-GO_ASD_FB-Unnamed_145
Genes (26): ANKRD28, APOA5, ATAD2, BAP1, CCL19, CLCA2, CTSC, DDX25, EFNA5, IQCF6, MDFI, MRPS12, MYO1A, NFATC1, NUSAP1, PPP2R2D, RAPSN, RCL1, SF3B4, SHANK3, SHISA6, STIL, TAOK2, TSC1, ZCCHC2, ZFPM2

Column: NIHMS1554664-supplement-Sup_DataSet_4.xlsx-GO_ASD_FB-Unnamed_146
Genes (25): APOA4, APOA5, BGLAP, CDC25A, CHRNG, CORO1B, CTDNEP1, DAPK3, ECSIT, EIF4A2, GABRB3, KIF23, NR1H2, NTF3, OTOGL, SLC23A1, SLC3A1, SMTNL1, SNRPG, SYTL1, TFEB, TTC21B, TWF1, WDR55, ZBTB16

Column: NIHMS1554664-supplement-Sup_DataSet_4.xlsx-GO_ASD_FB-Unnamed_147
Genes (25): APOA4, APOC3, ATP2B2, BYSL, CHD7, CPAP, DAW1, DDX6, DQX1, EXOSC8, HTR3A, KNL1, LRRC8B, MOBP, NAV2, NF2, NT5DC1, PDCD6, PIGK, PPP3R1, RARA, RNF123, SLCO1C1, TOMM40, VEGFB

Column: NIHMS1554664-supplement-Sup_DataSet_4.xlsx-GO_ASD_FB-Unnamed_148
Genes (24): ASXL1, CAVIN2, DDX19B, GLI1, HAUS2, MADD, MRPL34, MST1, MYH4, OTUD4, PBX3, PFN3, POLR2D, PRRT2, PTK7, PTPN11, RAN, RYR2, SLC1A2, SLC38A4, SNAI1, SNX27, TRIM36, UTP20

Column: NIHMS1554664-supplement-Sup_DataSet_4.xlsx-GO_ASD_FB-Unnamed_149
Genes (24): ACTR2, ANXA9, ATP5MC1, CLIC4, CMKLR1, DYNLL2, ELMOD1, FIP1L1, GDNF, GMFB, GRIN3A, GRM5, IGHMBP2, NDUFA10, PARP11, PITPNM1, PLEKHH2, PP2D1, RXFP1, SLC38A6, SRF, TENT4B, USP49, WNT1

Column: NIHMS1554664-supplement-Sup_DataSet_4.xlsx-GO_ASD_FB-Unnamed_150
Genes (22): ABCG1, ACRBP, BMP4, E2F5, FOXK1, GABARAP, GOLPH3L, GRM5, GTF3A, KIF11, METTL14, MYO1C, PPP1CA, PTP4A2, PTPN2, RASAL1, RGS14, SACM1L, SKA1, SLC12A6, SLC6A12, VEGFA

Column: NIHMS1554664-supplement-Sup_DataSet_4.xlsx-GO_ASD_FB-Unnamed_151
Genes (23): ANO6, ARHGDIB, ATP5IF1, BMAL1, CDH2, CHRNA5, CUZD1, DDX46, KDM1B, LPAR1, MAK, MAN2A1, MTERF4, NLGN2, PAX8, PTP4A3, RARG, RECQL4, SLC26A6, SLC27A2, SLC38A1, SYT2, WHAMM

Column: NIHMS1554664-supplement-Sup_DataSet_4.xlsx-GO_ASD_FB-Unnamed_152
Genes (23): BAG4, CALR, CEP55, COX4I2, DUSP8, FOXA2, GPR37, HAND1, LMOD2, MCM9, MED6, NLGN1, OSBPL10, PLN, PSMC2, RPL5, SHISA8, SLC13A5, SLCO1B3, SP3, TBC1D30, VCP, ZMAT2

Column: NIHMS1554664-supplement-Sup_DataSet_4.xlsx-GO_ASD_FB-Unnamed_153
Genes (22): ABCF3, APOBEC1, CELF1, COX4I1, CXCR2, DHCR7, DYRK1A, FBXO5, FSHR, GABRR2, KIF20B, KRT19, MRM2, OTUD1, P2RY1, PAX1, PCDH12, PPP1CC, RYR2, SLC16A3, SNCA, VHL

Column: NIHMS1554664-supplement-Sup_DataSet_4.xlsx-GO_ASD_FB-Unnamed_154
Genes (22): ABRAXAS2, BHLHE40, CDX1, CHRNB1, CWC15, DAG1, DUSP29, EIF4A1, EXOSC9, GRHL3, IQGAP2, MRPS25, MTOR, NKX2-2, RIC8B, SERINC1, SLC26A8, TLN2, TMEM102, TRH, TTYH2, ZNF365

Column: NIHMS1554664-supplement-Sup_DataSet_4.xlsx-GO_ASD_FB-Unnamed_155
Genes (22): AGO2, ALK, ARHGAP26, ARHGEF15, BMP2, CAMK1D, CDH2, HEG1, MEIS2, NCK1, NDUFA2, NPHP3, PPARD, PSMC3, PTPRT, RBBP4, RNF8, SAP18, SLC6A3, SMAP1, SYNPO, USP8

Column: NIHMS1554664-supplement-Sup_DataSet_4.xlsx-GO_ASD_FB-Unnamed_156
Genes (22): BEST4, CCR6, CKMT2, DLGAP1, FGF2, GAS6, GEMIN6, GUCA1B, HFM1, KCTD1, OVOL2, PDXP, PRKCE, PSD2, PTPN1, SLC26A8, SMAD2, SRSF6, SYNPO2, TAF10, WASF2, WNT5A

Column: NIHMS1554664-supplement-Sup_DataSet_4.xlsx-GO_ASD_FB-Unnamed_157
Genes (22): ARHGAP35, ARPC4, BASP1, CCR4, CENPE, CWC27, DDX27, GAA, HES1, KIF15, LGALS3, MKKS, MPC2, NETO2, PACRG, PLA2G7, PRLR, RERG, RHAG, RND1, STYX, USP54

Column: NIHMS1554664-supplement-Sup_DataSet_4.xlsx-GO_ASD_FB-Unnamed_158
Genes (22): ARPC1A, CFL1, CHD7, CLVS2, HYAL1, LEF1, LMO2, MPHOSPH10, NUDT16, PRKD1, PTEN, QKI, RHOBTB3, SHANK1, SLC16A10, SMAD3, SOX11, SRP19, TCF15, TIMM10B, TRIM23, XPR1

Column: NIHMS1554664-supplement-Sup_DataSet_4.xlsx-GO_ASD_FB-Unnamed_159
Genes (22): ABCA1, ABLIM3, ACAP2, ALOX15, DSCAM, HNRNPU, IFT57, MBD6, MSC, NEDD1, PLPP4, PTCD3, ROBO2, RRP36, SFXN5, SLC22A2, SMO, SNX30, SYNPO, TBP, TFCP2, TWF2

Column: NIHMS1554664-supplement-Sup_DataSet_4.xlsx-GO_ASD_FB-Unnamed_160
Genes (22): ATP5F1C, CCBE1, CDC50A, DAG1, DHX9, ECT2, FMN1, FOXP1, HOXD3, HSPB7, IMMT, INPP5B, NTF3, PARD3, PRKAA2, PTEN, RIOK1, SLC20A1, SRSF12, SYCP3, TTK, USP39

Column: NIHMS1554664-supplement-Sup_DataSet_4.xlsx-GO_ASD_FB-Unnamed_161
Genes (22): ARPC4-TTLL3, CLIC5, CLPX, CNOT1, EPB41L5, FBXO45, HOXD9, JUP, MED4, MRPL35, NEGR1, NME5, NOG, NPRL2, NT5M, RB1, RBPMS, S100A14, SLC4A10, SYT8, TNIP2, VANGL2

Column: NIHMS1554664-supplement-Sup_DataSet_4.xlsx-GO_ASD_FB-Unnamed_162
Genes (22): ACVR1, ADCY5, ALDH1A3, C12orf76, CLTC, COQ3, CXCL17, DYRK1A, GATA4, HAP1, HOXD10, INO80E, JPH2, KATNAL2, LMOD3, MAGEL2, MRPS7, PSMD14, SACM1L, SLC25A38, SLC4A9, SMAD5

Column: NIHMS1554664-supplement-Sup_DataSet_4.xlsx-GO_ASD_FB-Unnamed_163
Genes (21): ABRA, CDK9, DDX31, DLX2, DOC2A, ERAL1, FN1, GAREM1, HMGB1, HOXD11, KIFC2, LMOD1, NPAS4, OTUD3, PPP3R1, SLC22A14, SLC27A6, SNCG, SON, USP4, WT1

Column: NIHMS1554664-supplement-Sup_DataSet_4.xlsx-GO_ASD_FB-Unnamed_164
Genes (21): ARRB1, ATP5PD, BAIAP2, C5AR1, CLASP2, DAB1, DAP3, DRC9, ELMOD3, EPAS1, HOXD13, MSRA, OTUD7A, PPP2R2A, SLC12A7, SLC26A1, SNRPD2, TIRAP, TXNL4A, U2AF1, WNT7B

Column: NIHMS1554664-supplement-Sup_DataSet_4.xlsx-GO_ASD_FB-Unnamed_165
Genes (21): ABCA3, ABCC5, BAIAP2, BNIP3, CNP, CPSF4, DLL4, ELANE, ITPR1, MORC1, PDXP, PRDM15, PRKCD, PRRX1, RAB3GAP1, SCO1, SLC10A4, SNRPB, STK40, TACC2, USP38

Column: NIHMS1554664-supplement-Sup_DataSet_4.xlsx-GO_ASD_FB-Unnamed_166
Genes (21): ADA, AGO3, ALDH1A2, CLCN2, COX16, FZD4, KIF2C, LMBRD1, LPAR1, LRRTM4, NAB1, PGAM5, ROPN1B, SLC10A6, SLC35D1, SOS1, TWF1, U2AF1L4, USP50, UVSSA, YES1

Column: NIHMS1554664-supplement-Sup_DataSet_4.xlsx-GO_ASD_FB-Unnamed_167
Genes (21): ADAMTSL2, ATP5ME, ERRFI1, FOXA1, GLRA3, GLS, GRIN1, HNRNPD, KCNJ1, KGD4, KLHL12, NEDD8-MDP1, PAWR, PLXNB1, POGZ, SBDS, SEZ6L2, SRSF2, SUCNR1, USP47, WDR48

Column: NIHMS1554664-supplement-Sup_DataSet_4.xlsx-GO_ASD_FB-Unnamed_168
Genes (20): ASAP1, BBS7, BMPR2, CAPZA3, DNAH1, ECE1, EMG1, FOXJ1, GABRA6, GRIN1, KCTD12, KIF5B, MAN1A2, PARK7, POC1A, RAB3GAP1, RAVER1, RHOB, RSAD2, UBB

Column: NIHMS1554664-supplement-Sup_DataSet_4.xlsx-GO_ASD_FB-Unnamed_169
Genes (20): ACVR1, ANKRD53, ARFIP1, BMPR2, CHRM4, DNAI2, GABRB2, GATA5, IGSF22, KCNJ10, MAGOH, METTL16, NCF2, NFRKB, PRDM5, SLC25A12, SYF2, THY1, TIMM17A, ZNF580

Column: NIHMS1554664-supplement-Sup_DataSet_4.xlsx-GO_ASD_FB-Unnamed_170
Genes (20): AAMP, AARD, ADGRB1, BPTF, CDC42EP4, CHMP4C, GLRA1, KIF3A, KLRK1, NAAA, NRGN, PCSK4, PROX1, RALB, RAVER2, RGS2, SLC1A4, TH, TIMM10, USP32

Column: NIHMS1554664-supplement-Sup_DataSet_4.xlsx-GO_ASD_FB-Unnamed_171
Genes (20): ANO7, ARID1A, ASXL1, ATF7IP, ATP5MC2, ATXN1L, BARX1, CWC22, FANCL, GABRG3, LEF1, MYL11, PCYOX1, PENK, PITPNC1, PKP4, PLXNA4, SIPA1L2, SKA3, STYXL1

Column: NIHMS1554664-supplement-Sup_DataSet_4.xlsx-GO_ASD_FB-Unnamed_172
Genes (20): CCNA2, CEBPA, CHSY1, COQ10A, GABARAPL1, GABRR1, GPR88, GRID1, HSPA6, KDM3A, KRI1, MIF, MPPE1, PKD2, POLR2H, PTEN, RGS4, SCP2, TSC1, USH1G

Column: NIHMS1554664-supplement-Sup_DataSet_4.xlsx-GO_ASD_FB-Unnamed_173
Genes (19): ABCB10, ASCL1, DDX23, FZD7, GRSF1, JAM3, LSM6, LYN, MTA1, NEB, NGDN, RASA1, SATB2, SLC22A3, SLC35D1, SLC8A1, SOS1, STK11, USP19

Column: NIHMS1554664-supplement-Sup_DataSet_4.xlsx-GO_ASD_FB-Unnamed_174
Genes (18): ABAT, ACTG1, APOA1, CHD5, GRIN2A, HDGFL3, MICAL2, MRPL44, NSUN5, PLA2G4A, RAD51B, RASA2, RB1, RCE1, SLC12A9, STRA8, TRA2A, UBE2B

Column: NIHMS1554664-supplement-Sup_DataSet_4.xlsx-GO_ASD_FB-Unnamed_175
Genes (17): BTBD9, CLDN5, COX5B, DDX28, GSC, GTF2A2, KCTD16, LSM4, NCAPG2, PLK1, PSMD1, RAB3GAP2, RGS2, SLC26A7, SLU7, TGFB3, ZFYVE9

Column: NIHMS1554664-supplement-Sup_DataSet_4.xlsx-GO_ASD_FB-Unnamed_176
Genes (18): CNTN2, EXOSC2, FCHO2, GNA13, KCTD8, KMO, MRPS9, MYOCD, POU6F1, PTPA, RUVBL2, SLC25A25, SMAD3, TACC1, TSNAX, USP49, VCPIP1, WNT2B

Column: NIHMS1554664-supplement-Sup_DataSet_4.xlsx-GO_ASD_FB-Unnamed_177
Genes (18): ALDH1A3, ARAP3, CDKN2A, DAPK3, DDX41, HNRNPK, HOXB8, KNTC1, MYO1E, NDUFB5, PPAN, PPP1CC, RAX, RGS4, SLC5A12, STK11, TAF4B, TRAF6

Column: NIHMS1554664-supplement-Sup_DataSet_4.xlsx-GO_ASD_FB-Unnamed_178
Genes (18): ARL1, HOXB5, KCND2, LRP4, MLST8, MRPL47, NOL11, PARD3, PCLO, PELP1, PLA2G2D, PRPF18, PSMD2, RAD51D, SEPTIN9, SLC43A1, SNX22, ZNF541

Column: NIHMS1554664-supplement-Sup_DataSet_4.xlsx-GO_ASD_FB-Unnamed_179
Genes (18): AAR2, APAF1, ATF5, ATP4B, BCR, CCIN, CEND1, GPHRA, HOXB3, METTL3, RPS3, SLC22A8, SMAD2, TBX3, TNP1, TP53, WIPI2, YME1L1

Column: NIHMS1554664-supplement-Sup_DataSet_4.xlsx-GO_ASD_FB-Unnamed_180
Genes (18): AHI1, CLIC4, CNR1, CPSF2, EIF3F, FPGS, HMGA2, HOXB1, KIF18B, MAPT, MITD1, NCAPH, NF2, RPL27, SLC22A9, SLC2A1, SLITRK6, SMAD4

Column: NIHMS1554664-supplement-Sup_DataSet_4.xlsx-GO_ASD_FB-Unnamed_181
Genes (18): DHX30, DRD1, FSCN2, HEY2, LMOD2, MAGI2, MRPL50, MTHFD1L, NCF1, NUDT21, PRDM16, RGSL1, RUVBL1, SLC19A2, SLC7A11, SPACA1, TOR3A, VEGFC

Column: NIHMS1554664-supplement-Sup_DataSet_4.xlsx-GO_ASD_FB-Unnamed_182
Genes (18): ANO4, APOA2, BCL10, DEPDC7, DMAC1, EMX1, FOXO3, GABRD, GORAB, KATNA1, KLHL17, NPY2R, PKHD1, PPP1R1C, RAD23A, RRP8, SLC35A3, SNRPD1

Column: NIHMS1554664-supplement-Sup_DataSet_4.xlsx-GO_ASD_FB-Unnamed_183
Genes (18): APOA1, CCNI, DRD3, EPB41, H1-0, KIAA1217, KIF24, LMO4, MTCH1, P2RX2, PCDH8, POLR2G, PRKN, RAN, S1PR1, SLC25A4, TBC1D15, YOD1

Column: NIHMS1554664-supplement-Sup_DataSet_4.xlsx-GO_ASD_FB-Unnamed_184
Genes (18): APAF1, ATP13A2, ATP13A5, CA14, CPAP, CREG1, GABRA2, LSAMP, MRPL15, MYL6B, NKX2-1, PIK3CA, SF1, SHISA7, SHMT2, SYNPO, UBE2B, UTP3

Column: NIHMS1554664-supplement-Sup_DataSet_4.xlsx-GO_ASD_FB-Unnamed_185
Genes (18): AFAP1, ANKH, ARHGAP9, ATP10B, CDC40, ERAL1, ESPN, HDGF, KIF19, KLHL17, RDH10, SQOR, SYNPO2, TRA2B, TRIM36, TTLL5, USP18, ZFYVE28

Column: NIHMS1554664-supplement-Sup_DataSet_4.xlsx-GO_ASD_FB-Unnamed_186
Genes (18): ARG1, CARMIL2, CCNO, CORO1B, GRM7, LIAS, LONP1, MYO18A, NCKAP1L, NDUFAF1, OTOG, PARP1, PRMT7, PSMD13, SLC16A1, SLIRP, SNRNP48, TBR1

Column: NIHMS1554664-supplement-Sup_DataSet_4.xlsx-GO_ASD_FB-Unnamed_187
Genes (18): ACVR2A, ARHGAP35, CETN3, CFL1, CKS2, DCAF1, DNMT3A, GATA4, HADHB, LAMA2, MYO18A, NIP7, PDLIM7, QRFP, SLC16A7, SLC7A7, USP39, USP7

Column: NIHMS1554664-supplement-Sup_DataSet_4.xlsx-GO_ASD_FB-Unnamed_188
Genes (17): ABCG1, CD2BP2, CFC1, CHRNG, DGKQ, HNRNPU, KHDC4, LRRK2, MASTL, MCRS1, NDUFA9, NPC2, PREX1, RAD54B, RBBP6, SLC26A2, SVIL

Column: NIHMS1554664-supplement-Sup_DataSet_4.xlsx-GO_ASD_FB-Unnamed_189
Genes (18): ABI1, AHCTF1, ARHGAP40, BLM, BSX, CLDN17, COL13A1, HOXA7, KLHL27, PURB, SLC17A5, SLC25A47, SNUPN, SOHLH2, SPTBN2, SPTBN4, TRRAP, WDR74

Column: NIHMS1554664-supplement-Sup_DataSet_4.xlsx-GO_ASD_FB-Unnamed_190
Genes (18): CDKN1A, CYP11A1, DLGAP2, EIF2S1, GMFB, HRAS, LMX1B, MDM4, MYO1C, MYO5A, NCAPG2, PAIP2, PCBP1, SHC1, SKA1, SLC25A2, SLC6A1, TWIST1

Column: NIHMS1554664-supplement-Sup_DataSet_4.xlsx-GO_ASD_FB-Unnamed_191
Genes (17): CDC73, FZD7, GTF3C4, HNRNPA3, KLHL14, LPAR1, MBD5, MTDH, MYO5A, PCYT1A, PPM1E, PTK2B, SLC35B2, SMAD6, STIL, TNFSF11, UQCRC2

Column: NIHMS1554664-supplement-Sup_DataSet_4.xlsx-GO_ASD_FB-Unnamed_192
Genes (18): ALOX15, BAIAP2, CDK20, CDKN2A, CTNND1, DMBX1, ERCC6, GNL2, GTF2F1, IFT172, LSM3, MYO1C, NDUFB10, SDC4, SLC35B1, SLC38A10, TEX14, UBA52

Column: NIHMS1554664-supplement-Sup_DataSet_4.xlsx-GO_ASD_FB-Unnamed_193
Genes (18): ABCA8, ABCC11, AGO4, ARC, ATP5MF, DPP4, DYNC2LI1, GRB2, MYL4, NCAPH, NSMCE2, PLCG1, PPIH, SLC34A2, SNX7, TRIP10, USP17L2, ZEB1

Column: NIHMS1554664-supplement-Sup_DataSet_4.xlsx-GO_ASD_FB-Unnamed_194
Genes (18): AFG3L2, ANKRD1, ARC, ATP5PO, BBS5, BMP2, BUB1B, CAPZA3, CLP1, CRY2, GRIN3A, INPP5F, RNF2, SIX3, SLC13A3, SNAI1, USP17L10, WDR36

Column: NIHMS1554664-supplement-Sup_DataSet_4.xlsx-GO_ASD_FB-Unnamed_195
Genes (18): ATP5MGL, BMPR2, CDC42EP4, CLIC6, DDX23, FABP1, FABP3, GPR52, KIF18A, KIT, LBX1, MSRB1, PPRC1, SOX4, SRPK2, TBC1D20, TIMM29, USP17L17

Column: NIHMS1554664-supplement-Sup_DataSet_4.xlsx-GO_ASD_FB-Unnamed_196
Genes (17): CDC25C, CLCC1, CPEB1, GIGYF2, HCLS1, KHDRBS1, MMP24, MNS1, MPC2, NAT10, PDCD11, RCSD1, RSRC1, RTEL1, RUNX2, SLC37A1, WDFY3

Column: NIHMS1554664-supplement-Sup_DataSet_4.xlsx-GO_ASD_FB-Unnamed_197
Genes (17): ANO10, ANXA5, BBS7, DCTN1, DYNLL2, GHSR, GIPC1, LYN, MAP6D1, MITD1, MPHOSPH6, NMS, PPOX, RPS3, SART1, UBA2, WNT1

Column: NIHMS1554664-supplement-Sup_DataSet_4.xlsx-GO_ASD_FB-Unnamed_198
Genes (15): ACVR2A, ARFIP1, BMP4, BMPR1B, CEP97, HMGA2, HNRNPA0, MAP2K2, NTF4, SDHC, SLC1A7, SLC36A1, STK38L, URB2, WNT9B

Column: NIHMS1554664-supplement-Sup_DataSet_4.xlsx-GO_ASD_FB-Unnamed_199
Genes (15): ABCA1, BSND, ETV5, GEMIN4, HHEX, MRPL24, MYL5, PAEP, PLA2G12A, RGS13, RNASEL, SHROOM3, SKA2, SON, SOX9

Column: NIHMS1554664-supplement-Sup_DataSet_4.xlsx-GO_ASD_FB-Unnamed_200
Genes (15): ACSL3, ALKBH4, CDC42EP1, DHX9, HNRNPU, LEF1, MED1, MRPL9, NEB, PDXP, POLR2A, PRM2, SELENOP, SLC16A14, STOML2

Column: NIHMS1554664-supplement-Sup_DataSet_4.xlsx-GO_ASD_FB-Unnamed_201
Genes (15): AMER2, ARPC4, DOCK4, EGF, GABRG1, KIRREL1, NR4A2, PSEN2, RC3H1, SEPTIN7, SHANK3, SLC12A4, SNRPE, SYCE2, VASP

Column: NIHMS1554664-supplement-Sup_DataSet_4.xlsx-GO_ASD_FB-Unnamed_202
Genes (14): CHN1, DDX41, DUSP6, EFNA5, FMN1, GABRB1, HERPUD2, MRPS5, MRPS9, PAX1, SLC12A5, SSTR5, TRIP12, ZFYVE1

Column: NIHMS1554664-supplement-Sup_DataSet_4.xlsx-GO_ASD_FB-Unnamed_203
Genes (14): ARHGAP22, ARPC4-TTLL3, ASCL1, ATP8A1, BMP2, CEBPG, DDX56, NTF3, SF3A3, SLC22A15, TAL1, TMEM177, WIPF3, ZFYVE19

Column: NIHMS1554664-supplement-Sup_DataSet_4.xlsx-GO_ASD_FB-Unnamed_204
Genes (14): ABCC10, FOXN4, GABPA, HSPD1, INHBA, KLHL21, MYZAP, NF2, OVOL2, PLEKHF1, SLC2A2, SNRNP35, SRSF1, USP6

Column: NIHMS1554664-supplement-Sup_DataSet_4.xlsx-GO_ASD_FB-Unnamed_205
Genes (13): ATP1B2, BBS4, IMP4, MAPT, PPARGC1B, PRPF39, SLC35B3, SLC6A20, TAF1L, TAMM41, TCF15, TUB, VANGL2

Column: NIHMS1554664-supplement-Sup_DataSet_4.xlsx-GO_ASD_FB-Unnamed_206
Genes (14): AFAP1, APOE, DYNLL2, EIF2S2, GOT2, GRIP1, IFT81, PCSK6, RBM11, SLC25A38, SLC51A, SNX20, TEX10, TGFA

Column: NIHMS1554664-supplement-Sup_DataSet_4.xlsx-GO_ASD_FB-Unnamed_207
Genes (14): APOC1, AXL, MIDEAS, MYO15B, NCBP1, NKD1, PFN3, PRMT1, RNPC3, SERINC5, SGO2, SLC10A2, SLC25A26, TNFAIP6

Column: NIHMS1554664-supplement-Sup_DataSet_4.xlsx-GO_ASD_FB-Unnamed_208
Genes (13): ABCC4, CABS1, CD300A, CLASP2, CTCFL, DRC4, EPO, KLF2, MED19, RGPD4, RPL35, SLC6A18, SRSF10

Column: NIHMS1554664-supplement-Sup_DataSet_4.xlsx-GO_ASD_FB-Unnamed_209
Genes (13): ADRM1, CCDC40, GMFB, HMX2, KAT6B, PPBP, PXK, RPS6, SLC25A19, SLC35A1, SMO, SNCA, TCP11

Column: NIHMS1554664-supplement-Sup_DataSet_4.xlsx-GO_ASD_FB-Unnamed_210
Genes (13): CAVIN2, EREG, GMFG, HOXD1, IL1B, NDUFS6, PCBP2, SKI, SLC13A4, SMAD4, STMN3, TGS1, TPRA1

Column: NIHMS1554664-supplement-Sup_DataSet_4.xlsx-GO_ASD_FB-Unnamed_211
Genes (13): BBS2, DDX42, DMRTA2, GNL3, HOXD3, ING2, MYO1C, PAXBP1, RSL24D1, SLC25A23, SLC25A48, SLC4A2, TBC1D5

Column: NIHMS1554664-supplement-Sup_DataSet_4.xlsx-GO_ASD_FB-Unnamed_212
Genes (13): CDC25A, HIGD2A, HOXD9, LPAR1, PIWIL1, PRKACB, PSME3, PXDC1, RPS24, SLC7A13, SNF8, UBL5, WNK4

Column: NIHMS1554664-supplement-Sup_DataSet_4.xlsx-GO_ASD_FB-Unnamed_213
Genes (13): ACAP3, BEST3, BMP4, CTBP1, HOXD10, INTU, LIME1, MTF2, MTOR, PLEKHA2, SLC25A32, SLC25A37, WDR12

Column: NIHMS1554664-supplement-Sup_DataSet_4.xlsx-GO_ASD_FB-Unnamed_214
Genes (13): ABCA1, ADORA2A, ALDH1A2, ARHGEF15, CELSR2, G3BP2, LLGL1, MAD2L1, PRMT2, RNF34, RNPS1, SOX9, STAR

Column: NIHMS1554664-supplement-Sup_DataSet_4.xlsx-GO_ASD_FB-Unnamed_215
Genes (13): ANAPC10, ATF4, CNOT6L, CRTC2, DCTN1, DNAJB1, E2F8, GPR161, MRPS28, PANK2, PPIL3, RASA4B, SLC16A9

Column: NIHMS1554664-supplement-Sup_DataSet_4.xlsx-GO_ASD_FB-Unnamed_216
Genes (13): DLX1, FOXA1, FOXH1, LDLR, LPAR3, MKKS, NDUFB9, NUP62, PTTG1, RAF1, SCAF11, STH, VDAC2

Column: NIHMS1554664-supplement-Sup_DataSet_4.xlsx-GO_ASD_FB-Unnamed_217
Genes (12): APOE, CDCA7L, GAP43, PRKCSH, PSMC2, RAP1GAP2, SFRP2, SLC6A5, SNRPF, SURF1, TBC1D20, UBXN2B

Column: NIHMS1554664-supplement-Sup_DataSet_4.xlsx-GO_ASD_FB-Unnamed_218
Genes (12): APOC1, C2CD2L, DAAM2, GABRB3, LATS1, MCM8, PDXP, SHH, SLC25A25, TAL1, TARBP2, TBC1D14

Column: NIHMS1554664-supplement-Sup_DataSet_4.xlsx-GO_ASD_FB-Unnamed_219
Genes (12): ARPC4, ATP8B3, CHMP4C, DENR, EIF2S2, KIF3A, MTG1, NFIA, RASGRP1, RGS22, SLC38A8, TBC1D32

Column: NIHMS1554664-supplement-Sup_DataSet_4.xlsx-GO_ASD_FB-Unnamed_220
Genes (12): ARPC1A, CER1, HSPA2, IMMP1L, MGAT1, MTSS2, NLRP3, SLC27A1, SLC27A4, SNX32, TICRR, WASHC5

Column: NIHMS1554664-supplement-Sup_DataSet_4.xlsx-GO_ASD_FB-Unnamed_221
Genes (12): COMMD1, CRB2, EFL1, NEUROD1, RARA, REEP3, RIN2, RPS3, SLC7A10, TSPAN8, TTYH1, TWF2

Column: NIHMS1554664-supplement-Sup_DataSet_4.xlsx-GO_ASD_FB-Unnamed_222
Genes (12): ARHGEF11, BBS5, FMN1, GAL3ST1, INPP5K, MRPL49, NOTCH1, SKA3, SLC34A1, SLC43A2, SYT12, TXNL4B

Column: NIHMS1554664-supplement-Sup_DataSet_4.xlsx-GO_ASD_FB-Unnamed_223
Genes (12): ARPC4-TTLL3, ATPSCKMT, BEST1, CASP9, CCDC136, ENTR1, EOMES, NASP, NOL3, SLC6A6, SPTBN2, ZEB1

Column: NIHMS1554664-supplement-Sup_DataSet_4.xlsx-GO_ASD_FB-Unnamed_224
Genes (12): ALOX5AP, G6PC1, HERC2, IFI16, MAGEL2, MYO18B, NKX6-2, PITPNA, RPL3L, SLC3A2, TIMM8B, ZFYVE19

Column: NIHMS1554664-supplement-Sup_DataSet_4.xlsx-GO_ASD_FB-Unnamed_225
Genes (11): ANO1, ELL3, GSC, NDUFC2, PHLDA3, RPS2, SLC22A11, STARD13, TBX6, WEE1, YEATS2

Column: NIHMS1554664-supplement-Sup_DataSet_4.xlsx-GO_ASD_FB-Unnamed_226
Genes (11): AGAP3, BCL2L2, CA6, MFSD2A, MSGN1, MYCN, PITX2, PLK1, SH3PXD2B, SLC25A31, UTP4

Column: NIHMS1554664-supplement-Sup_DataSet_4.xlsx-GO_ASD_FB-Unnamed_227
Genes (11): DSC3, FOXJ1, GJA1, GOLGA2, HMGB2, LARS1, NOB1, RAG2, SERINC2, SLC25A4, SLC6A11

Column: NIHMS1554664-supplement-Sup_DataSet_4.xlsx-GO_ASD_FB-Unnamed_228
Genes (11): AMER3, CCNB1, GAMT, GUF1, HAND2, HHEX, PDGFRA, PELP1, PPARG, SLC20A2, TUBA1A

Column: NIHMS1554664-supplement-Sup_DataSet_4.xlsx-GO_ASD_FB-Unnamed_229
Genes (11): ACVR1B, ATP5F1A, CITED2, E4F1, EIF4A3, NECTIN2, PER2, SLC16A4, SNX18, VAV3, ZIC1

Column: NIHMS1554664-supplement-Sup_DataSet_4.xlsx-GO_ASD_FB-Unnamed_230
Genes (11): DOCK2, EMX1, FEZF2, GRB7, MAS1, MPLKIP, PITPNB, SLC25A27, SLC33A1, SLC52A1, TBXT

Column: NIHMS1554664-supplement-Sup_DataSet_4.xlsx-GO_ASD_FB-Unnamed_231
Genes (11): ACSBG2, ADGRB1, CLIC4, DNAAF1, EGLN1, HEY1, MYBPC3, REEP4, SCP2D1, SDHAF4, TXNL4A

Column: NIHMS1554664-supplement-Sup_DataSet_4.xlsx-GO_ASD_FB-Unnamed_232
Genes (11): ARHGAP32, ATP5MC3, DISP1, EIF4E2, FES, GEMIN7, MED30, SERINC3, SLC38A11, SYNE1, USP39

Column: NIHMS1554664-supplement-Sup_DataSet_4.xlsx-GO_ASD_FB-Unnamed_233
Genes (11): ADGRB3, CLIC3, DCAF13, DEFB118, MRPL39, PCDH8, PLCB1, RGS14, RPL13A, SYT4, WNT3A

Column: NIHMS1554664-supplement-Sup_DataSet_4.xlsx-GO_ASD_FB-Unnamed_234
Genes (11): AGAP2, ANXA2, ATP5PF, GKN1, GTF2A1, MMP21, NMUR2, RNASEH2B, RPL11, SLC16A5, TOP2A

Column: NIHMS1554664-supplement-Sup_DataSet_4.xlsx-GO_ASD_FB-Unnamed_235
Genes (11): ADAP2, ATP8A2, CCM2, CENPX, DACT1, RARA, RGS8, SLC23A1, SLC25A28, WNT7A, ZNF593

Column: NIHMS1554664-supplement-Sup_DataSet_4.xlsx-GO_ASD_FB-Unnamed_236
Genes (11): ALX3, BPIFC, CNTROB, FSHB, HTR2B, NMT1, NSD1, OXA1L, RPS8, SLC26A5, TRPC4

Column: NIHMS1554664-supplement-Sup_DataSet_4.xlsx-GO_ASD_FB-Unnamed_237
Genes (11): ANKFY1, CA1, DNAJB2, LRRC8E, METTL25B, MICU3, NODAL, PDGFD, SNAPC4, SNRPA1, SRSF1

Column: NIHMS1554664-supplement-Sup_DataSet_4.xlsx-GO_ASD_FB-Unnamed_238
Genes (11): AIDA, CAB39, GFI1B, IL10, ISG20L2, LRRC8C, MCU, PPP1CA, SLC38A2, SPATA6, SSBP3

Column: NIHMS1554664-supplement-Sup_DataSet_4.xlsx-GO_ASD_FB-Unnamed_239
Genes (11): CCT6B, CFL1, EIF2D, HIF1AN, HS6ST1, LRRC8D, NDUFAF6, PCLO, RNF111, SLCO1B1, TBC1D4

Column: NIHMS1554664-supplement-Sup_DataSet_4.xlsx-GO_ASD_FB-Unnamed_240
Genes (11): ANO5, ARAP1, ATP5MJ, BRD7, CKS1B, ETS2, FIGNL1, LMX1B, NVL, SPRY2, SPX

Column: NIHMS1554664-supplement-Sup_DataSet_4.xlsx-GO_ASD_FB-Unnamed_241
Genes (11): ANXA1, DBNL, MAPT, NOLC1, PRMT7, SLC22A13, SNRPG, TFAP2A, TNKS, UQCRB, WDR19

Column: NIHMS1554664-supplement-Sup_DataSet_4.xlsx-GO_ASD_FB-Unnamed_242
Genes (11): ATP1A4, COX6A2, DRC1, GCM1, HNF1A, PLCD1, PRKCB, SLC19A1, SNRNP200, TANK, ZNRD2

Column: NIHMS1554664-supplement-Sup_DataSet_4.xlsx-GO_ASD_FB-Unnamed_243
Genes (11): ABI1, EXOG, P2RX4, POLR2D, SESTD1, SKI, SLCO4C1, SMAD3, TAF8, TESMIN, TOPAZ1

Column: NIHMS1554664-supplement-Sup_DataSet_4.xlsx-GO_ASD_FB-Unnamed_244
Genes (11): CD36, CDK12, CPT2, DIS3L2, DNAJC1, GRHL3, PLA2G2A, PLK3, RNF17, SLC16A11, SULF1

Column: NIHMS1554664-supplement-Sup_DataSet_4.xlsx-GO_ASD_FB-Unnamed_245
Genes (11): CCNA1, DAB2IP, MRPL17, PNPLA8, RNF207, RTF1, SERPINA5, SHQ1, SLC16A13, TRIM68, ZWILCH

Column: NIHMS1554664-supplement-Sup_DataSet_4.xlsx-GO_ASD_FB-Unnamed_246
Genes (11): ADAM10, CKAP5, DAPK3, GARNL3, GLS2, HMGB1, LIMD1, PINK1, PKD1L1, RXFP2, SLC26A9

Column: NIHMS1554664-supplement-Sup_DataSet_4.xlsx-GO_ASD_FB-Unnamed_247
Genes (9): BMAL1, CENPS, EIF2A, IFT172, NDUFS2, NOXO1, PLAA, SLCO2A1, SOST

Column: NIHMS1554664-supplement-Sup_DataSet_4.xlsx-GO_ASD_FB-Unnamed_248
Genes (11): AGT, CLPS, KIF20B, LYAR, MICAL2, MRPL10, PPP2R2D, RBPJ, SLC22A1, STC1, TRPV1

Column: NIHMS1554664-supplement-Sup_DataSet_4.xlsx-GO_ASD_FB-Unnamed_249
Genes (11): ARRB1, ATP5MC1, KDF1, NAF1, NF1, RBP4, SIM2, SLCO3A1, STAT3, TEX15, TTYH3

Column: NIHMS1554664-supplement-Sup_DataSet_4.xlsx-GO_ASD_FB-Unnamed_250
Genes (11): ANXA4, ARHGAP20, BTG2, CATSPERB, EPRS1, NHP2, RUVBL1, SIN3A, SLC38A9, TET1, THEM4

Column: NIHMS1554664-supplement-Sup_DataSet_4.xlsx-GO_ASD_FB-Unnamed_251
Genes (11): ANO6, CASP1, CCNB1, CHCHD6, LEF1, LRRC8A, PSAP, PSKH1, RPL7L1, SFN, ZFPM2

Column: NIHMS1554664-supplement-Sup_DataSet_4.xlsx-GO_ASD_FB-Unnamed_252
Genes (11): ATAD3B, CHMP6, GPAA1, NOM1, PIERCE1, RPLP1, SEC24B, SIX2, SLC25A22, SPIRE1, STXBP1

Column: NIHMS1554664-supplement-Sup_DataSet_4.xlsx-GO_ASD_FB-Unnamed_253
Genes (11): ANKLE2, ARHGAP29, FOXA3, LPAR1, LUC7L2, MAPK8IP3, NDUFV3, NEK8, PIWIL4, SLC17A8, SLC22A7

Column: NIHMS1554664-supplement-Sup_DataSet_4.xlsx-GO_ASD_FB-Unnamed_254
Genes (11): C2CD4A, CETN1, FOXH1, JUNB, PREB, PRICKLE1, PUM1, RDH13, RPL7, SLC22A23, SLC36A4

Column: NIHMS1554664-supplement-Sup_DataSet_4.xlsx-GO_ASD_FB-Unnamed_255
Genes (11): ASXL1, COL2A1, COX6B2, EIF3H, GUCA1C, LRP5, PARD6G, PHC2, RIPK1, SLC25A42, SMURF1

Column: NIHMS1554664-supplement-Sup_DataSet_4.xlsx-GO_ASD_FB-Unnamed_256
Genes (11): ACVRL1, AGO4, OPA1, PARP16, PPID, SLC25A41, SLC25A44, SLCO2B1, SNX18, UTP23, VANGL2

Column: NIHMS1554664-supplement-Sup_DataSet_4.xlsx-GO_ASD_FB-Unnamed_257
Genes (11): ARHGAP24, BPTF, BRCA2, CDC50B, CDKN2A, CYP11B1, GRK5, HOOK1, SLCO5A1, TAS1R2, TDRD5
